Paper: PMC8292792
Source: Rummagene, which extracts columns of genes from supplementary tables. Genes are given as human symbols even where the study used another organism, and not in the table's order.

Column: Data_Sheet_1.CSV--mRNA
Caption: a total of 1,289 lncRNA-IRG pairs were identified, including 466 lncRNAs and 228 IRGs (**Supplementary File 1**)  Click here for additional data file
Genes (547): SCAMP5, MPP2, PDE8B, MTNR1B, DUSP26, RGS11, ASTN1, DDX25, PDZK1, PCDHA6, INSRR, RALYL, PPP4R4, INSM1, TMEM271, CAMK1, ZCCHC18, FAM135B, CTXND1, AMPH, ZNF660, SCD5, LRRC4, GPM6A, SLC16A9, IAPP, SEMA6D, KCNH6, CDH22, PRG4, MSI1, CELF4, NANOS1, CYP46A1, SPTBN4, SLC12A5, PNMA3, DIPK1B, SLC26A11, TMEM59L, KCNIP1, BSN, KCNB2, NEURL1, LINGO2, RPH3A, SYT14, DNAH9, MMRN1, CACNA1A, CRYBA2, ESR1, HCN4, PEG3, RIC3, SCG5, CSRNP3, GPR162, SLC6A4, MYT1L, HFM1, SYT16, KIF5A, MAGEH1, TMEM132C, KCNK3, MS4A4E, RTL5, ANGEL1, CORO2B, RXRG, DLGAP3, C1QL1, ATRNL1, SDK1, CACNA1B, UNC13A, FMN2, UNC79, SHISAL2B, SERTM1, SERPINI1, BEX1, DUSP15, S100B, VGF, FXYD6, SLC12A1, ZNF843, GPR148, PRRT3, LMO1, SYNGR1, OTOGL, GRIA3, KRT222, GPR119, TMOD1, SRRM3, TCEAL6, PPM1E, LRRTM4, SCGN, GLRA3, TNR, EIF4E1B, PAPPA2, VASH1, CHD5, SMARCD3, RUNDC3A, VWA5B2, FXYD2, MGAT4C, NFASC, KCNK17, ZNF135, CPE, ZNF540, DIRAS3, SV2B, FBLL1, TMEM72, ASXL3, REEP2, PCSK1, FAM184A, KCNJ6, PRPH, TMEM179, KL, FRMPD1, SLC6A17, MAFB, ADCYAP1, KCTD16, TMEM130, CBLN4, TCEAL2, NAT16, TSPAN7, MAPK8IP2, DZIP1, MAP6, GNAO1, CDIP1, C16orf96, PLCXD3, ADGRB3, KCNJ3, KCNMB2, HHATL, TRIM9, SLC17A6, TMEM121B, UNC80, PPM1K, NRCAM, TSPAN33, CHGB, LRRC10B, VAT1L, RASGRF1, DSCAM, FFAR3, MAGEE1, CNKSR2, SNTG1, KCNC1, LRFN2, PTPRT, CIROZ, TMEM63C, TLCD3B, GHSR, APOH, SEPTIN5, AMER3, RADX, GCK, SNCB, GLRA1, GAD2, CACNG5, F10, PNMA6F, NEFH, MYT1, INS, GPRASP1, XKR7, PHYHIPL, ZFP2, CLEC4F, NTRK2, TDRD9, ZNF483, SPTB, USP51, CCDC13, TAFA4, SNAP91, ATP2B3, GCG, RUNDC3B, IQSEC3, ABCC8, PNMA8C, ELMO1, NAP1L3, CELF3, FRRS1L, SLC8A2, SCRT1, SLCO2A1, JAKMIP1, DMGDH, NRXN1, ADGRF3, LHFPL4, INS-IGF2, ZDHHC22, CACNA2D2, NIM1K, WNT4, CDH18, CHRNB2, RAB39B, GRIK3, ZBED3, CHST8, TMEM196, PCDH17, SYP, KIF1A, NECAB2, RIPPLY2, CX3CR1, TRO, WDR17, SHISA7, CHGA, EML5, FGF12, SH3GL2, SIM1, CABP7, SLC22A17, KLHDC8A, TOGARAM2, SCN4B, SCN3B, TNS2, MRO, INSYN1, GPX3, FFAR1, TCEAL5, ICA1L, ADIPOQ, SRSF12, ZFR2, COL26A1, MAPK4, ADAMTSL2, NOVA2, ARX, EDARADD, SLC4A10, UNC5D, DACH2, ACSL6, LMO2, PAX6, XKR4, RGS22, RCAN2, PCDH9, RNF180, ATCAY, HS6ST3, GNG4, SLC7A2, KCNC2, SERPINA10, GPR6, KCNJ11, NAP1L5, ATP1B2, GNG7, DLK1, BTBD17, SCN7A, KIF6, ZNF157, AQP4, PTGDS, PNMA8A, UCN3, MAN1C1, SCG2, SLC8A3, HMGCLL1, SAMD3, OXGR1, PGBD5, GRIK5, ADGRV1, USP2, CCDC188, APOD, TAGLN3, SCN3A, MAP1B, PACSIN1, RAB3C, SLC25A53, SALL2, NRG2, MTMR7, RTN4RL1, SEZ6, MAPK10, BMP5, GDAP1L1, CNIH2, MAP3K15, ASPNAT, ST8SIA3, RIMBP2, CDO1, GNG2, NPTX2, CDH10, TECTA, SYT7, KLKB1, PIPOX, CERS1, CERS4, NRSN1, CAND2, CALY, CPEB1, FSTL5, ZNF853, KCNG3, AVPR1B, SLIT1, HLF, PCSK1N, DSCAML1, PPP1R1A, RTL9, RAB39A, CNGA3, CPLX2, SYT4, TMEM151B, TTR, LMO3, DYNC1I1, SSTR2, TMCC2, PTCH2, SLC4A8, GCGR, MTUS2, AKAIN1, CFC1, ENAM, SLC16A12, ZSCAN1, RASD1, ATP8A2, SLC29A4, G6PC2, PCDHA3, KCNQ2, CCKBR, CADPS, PCDHA1, CRH, PTPRN, ATP2B2, MRLN, RIMS2, CRHBP, ACTL6B, SST, SNTG2, FREM1, SPAG6, HTR1F, GALNT16, CDH12, ALPK3, SYT5, SBK2, SLC7A14, APBB1, PAK3, PNMA8B, SCRT2, GJD2, PTGDR2, NKX6-1, NAP1L2, STAT4, EFR3B, CA10, DPP6, BRS3, PDZD4, PLPPR1, KCNA5, PCSK2, TMEM145, ELAVL3, ART4, MAPT, SCG3, ZNF835, IRX2, LRRTM3, PRLHR, ZNF667, PCDHB5, FAM133A, MAFA, DIRAS1, CNMD, CADM1, RFX6, TMEM132D, NEXMIF, C22orf42, UCHL1, ANKS1B, KCNB1, CAMK2B, OGDHL, WSCD1, CLU, IRX1, GNAZ, FBXL16, KCNK16, SLITRK1, GRK3, SLC25A34, TRPM3, ERO1B, GPR142, ABAT, TRAM1L1, CPT1C, FTCD, DNAI1, MAPK8IP1, ST18, SLC30A8, S100Z, TCERG1L, ELAVL4, VSTM2A, SSTR3, DCX, NEFM, SLC38A4, NEUROD1, CLGN, STXBP5L, FAM222A, MAP2, ZDHHC15, MAGEL2, GPR158, NOVA1, NSG2, SLC35F4, NKX2-2, ADAM29, GC, ACSM5, GPRASP2, OLFM2, KIF19, SNAP25, CTTNBP2, AP3B2, CDK5R2, ASPDH, FYB2, KIF5C, PHF21B, RTN1, OTUD7A, DZIP3, NCAM1, OPRD1, SVOP, GRM4, TUNAR, LGI3, ENPP2, INA, GABRG2, CTNNA2, WNK3, KCNH7, NOL4, ATP6V1G2, C7, CLUL1, GRIA2, AGBL4, ADCY1, CNTNAP5, ST8SIA5, EPHA8, NR0B1, APLP1, KLHL1, LRRTM2, KIAA0319, CFAP107, DLG2, RIIAD1, PCDH10, SEZ6L, LONRF2, TMEM170B, CNTN5, TMED6, KCTD8, CTXN2, CRMP1, PRR18, ERICH3, FGF14, DNM3, BHLHE22, GALNT8, ANKRD34C, CHST9, FEV
